Paper: PMC4857179
Source: Rummagene, which extracts columns of genes from supplementary tables. Genes are given as human symbols even where the study used another organism, and not in the table's order.

Column: srep25156.nxml--Gene
Caption: 0.005. This pathway is considered as one of the most important pathways in aging37. **Table 5**  Summary of 23 Genes in the IIS PathwayAKT1AKT2AKT3FOXO1FOXO3FOXO6GHRIGF1IGF1RIKBKBINSINSRIRS1IRS2PDPK1PIK3CAPIK3CBPIK3CDPIK3CGPIK3R1PIK3R2PIK3R3PIK3R5
Genes (23): PIK3CD AKT2 INSR FOXO6 IKBKB FOXO3 PIK3CG IGF1R IRS1 PIK3R1 AKT3 IGF1 IRS2 FOXO1 PIK3R5 GHR PDPK1 AKT1 PIK3CB INS PIK3R2 PIK3R3 PIK3CA
